Paper: PMC13749089
Gene lists read by software from the paper's tables and supplementary files (Rummagene). Names were converted to human gene symbols, whatever the organism studied; row order is not kept.

Column: mmc1.docx-1-Marker
Genes (9): CD47 MRC1 ITGB2 CD63 PTPRC CXCR2 FCGR1A CXCR4 CCR2
